Paper: PMC6180590
Source: Rummagene, which extracts columns of genes from supplementary tables. Genes are given as human symbols even where the study used another organism, and not in the table's order.

Column: 12864_2018_5093_MOESM2_ESM.xlsx-tfClust-GeneSymbol
Caption: concluded that there were a total of 30 clusters of transcription factors. Additional file **2**  Assignments of transcription factors to biological components. (XLSX 35.2 kb)
Genes (486): HOXC4 TRRAP RB1 ASCL1 MYEF2 FOSL2 HES2 NFATC3 SP3 KLF5 ELF4 NR1I3 DDX5 DDIT3 SIN3B ETV3 RARG MECOM NOTCH3 SOX3 PAX3 MAZ FEV ITGB3BP YY1 PITX3 KLF12 KDM5B TAF9 SNAI2 SALL2 CDX1 COPS2 EOMES FOSL1 MNT TMF1 STAT5A TEAD1 IRF3 AFF3 NFYA POU4F1 NR5A1 NR0B1 NPAS4 TAF2 BPTF TCF3 NFATC2 MSX2 PBX1 NR1H4 NFIC BACH1 FOXM1 SIX4 MEIS2 MEF2B GATAD2B KLF1 PRRX1 NKX2-5 BAG1 RPL7A HOXD13 CREB1 TLE1 TCF20 SP100 GTF3A MNAT1 SOX11 CEBPB SNAPC4 GMEB1 DCP1A HOXB4 MEOX1 TFDP1 ELF3 E2F6 RORA NFE2L3 NFKB1 UBTF ZEB2 CDX2 TLE6 NFATC1 TAF1 GTF2IRD1 SPZ1 HNF1B DMTF1 LEF1 HOXA3 TWIST1 HMGN3 SRA1 TAF11 PATZ1 NANOG SOX21 NCOA4 NFX1 TCF7L2 CEBPD SALL1 JDP2 PITX2 PRRX2 TFAP2E KAT2A LMX1B NCOA7 FOXF1 GTF2H1 IRF8 ZIC1 IRF5 VEZF1 HOXB7 PIAS4 RELA PHOX2B FOSB FOXQ1 NFIX GLI3 HDAC5 POU3F4 DDX3X RPL7 SIX2 POLR2A TAF12 HDAC7 PIN1 EGR4 FUS MBD1 DLX5 CEBPE HLF RAX KLF16 HOXC6 CRX TFCP2 TCF7L1 NR1H3 SOX9 KCNIP3 POU3F1 SP7 MEF2D HOXC10 EZH2 SOX1 KLF15 MED24 MAFA KLF4 REST PHOX2A TBX20 USF1 HSF1 PCBD1 FLI1 MYBL1 PBX3 NCOR1 TFAP2A TCF4 STAT5B JUN TEF HOXA7 FOXD3 FOXC1 BACH2 PKNOX1 SSRP1 RORB WWTR1 ATF7 HOXA1 SERTAD1 RREB1 E2F2 ARID3A E2F7 ETV4 ATF4 BHLHE41 LHX3 HOXA11 KDM5A TEAD2 EHF RXRB BMAL1 MLLT1 CUX1 ELF5 DRAP1 RUNX1T1 SRY TLE5 HDAC4 JUNB MZF1 SOX2 RBPJ TEAD4 STAT3 AHR IRF7 ATF2 SUB1 HCFC1 ETS1 GTF2B PAX2 GCM1 MYOD1 FHL2 MESP2 USF2 NR2E3 AIRE NKX2-1 NFKB2 MAFK CREB3L1 NR3C2 PURA FOXL1 HOXD3 RUNX2 GCM2 SOX18 RNF14 POU6F1 ZBTB33 NRL TAF1C HDAC6 NEUROG3 CEBPA TOPORS MYOG CDKN2A MAFB SKIL MYC POLR2B GATA5 TGIF1 FOXO1 CCNT2 MEF2A TBX19 SRF NR2F6 TAF7 PIAS3 PREB REL DAXX PML MEOX2 BHLHE40 PPARA SNAI1 HOXB1 CLOCK CITED2 E2F4 CNOT3 FOXP2 UTF1 EPAS1 EWSR1 SMARCE1 NHLH2 OVOL2 NR3C1 PLAG1 GFI1 PROP1 ARNT2 IRF2 MYT1 TDG SNW1 HMGB2 BTAF1 TAL1 ELK4 PAX5 MTA2 THRA CREM IKZF3 MEIS1 ELK1 E2F1 TBR1 CTCF PDX1 NR6A1 AR TRIP11 MYT1L ARID1B POU2F2 TBX5 UBP1 GATA4 GABPA NKX3-1 MAFG MXI1 HOXB5 PITX1 BATF FOXI1 NCOA3 PHB2 NR4A2 NHLH1 POU5F1 PURB SIX3 TLX1 IKZF1 EGR1 NRG1 ARID4A NR2F2 HNF1A FOXH1 GTF2H2 CEBPZ SOX17 HMGB1 ATF5 EP300 CTNNB1 ZIC5 SPDEF HOXA5 KLF9 ZBTB16 HDAC3 FOXD4 NR1D1 PAX7 KLF10 ESR2 NEUROD1 TAF3 HOXB9 JUND MLLT3 NFE2 RBPJL STAT6 ATF3 HES3 RFX1 NFIA NR5A2 FOXF2 CREB3L3 MSX1 DBP PAX4 TCF12 CREB3L4 HOXB3 GATA1 ZFPM1 ASCC1 FOXK1 MED21 TFE3 SOX10 PPARD GSX1 MYF6 TBXT NR2C1 POU2AF1 BRD7 GTF2H4 ELF2 NR2F1 KLF7 ETV5 FOXA1 NEUROD6 SOX5 RUNX1 KLF13 ESRRA HAND2 RARA ESRRG HNRNPAB MITF POU4F3 CIITA RXRA ELF1 SPI1 MAFF LHX2 GTF2A1L GLI2 ARNT HMX2 HSF4 HOXA9 WT1 NR4A1 NR1H2 FOXL2 GLI1 BARX2 GATA3 BCL6 FOS RARB TAF1A LPP RING1 POU2F1 NCOA5 OLIG2 FOXO3 CTBP2 IRF1 TRIM28 MBD2 DLX2 HIC1 GATA6 GATA2 TFAM NFE2L1 HOXB2 XBP1 FOXP1 PTF1A NR1I2 CUX2 ALX1 TEAD3 MAX PPARG CREB3 HAND1 MRTFB MTF1 FOXJ2 ZIC2 PAX9 ZEB1 YBX1 SIN3A NKX3-2 HIVEP2 SP1 CBFA2T3 GMEB2 VDR TTF1 HOXD10 NFATC4 SNURF HIF1A SALL4
